Paper: PMC8725861
Source: Rummagene, which extracts columns of genes from supplementary tables. Genes are given as human symbols even where the study used another organism, and not in the table's order.

Column: v1.xml-Table_1-Gene
Genes (11): DKC1, ATM, ERCC6L2, STAT3, CSF3R, RUNX1, ANKRD26, GATA2, FANCA, CTC1, PARN
